Paper: PMC10059924
Source: Rummagene, which extracts columns of genes from supplementary tables. Genes are given as human symbols even where the study used another organism, and not in the table's order.

Column: ijms-24-05852.nxml--Antibody
Caption: the molecular weight of the amplified material, and the annealing temperature are described in **Table 4**  Primers for RT-PCRB-ACTTTF1/NKX2.1KRT18GRAMD2AAQP5SCGB1A1
Genes (6): KRT18, CD74, MUC5AC, SCGB1A1, SFTPC, AQP5
